Source: Rummagene, which extracts columns of genes from supplementary tables. Genes are given as human symbols even where the study used another organism, and not in the table's order.

Genes (5): IL20RA, IL22RA1, IL20RB, IL10RB, GAPDH
Column: 41467_2024_48320_MOESM1_ESM.pdf-1-Table_S1_Human_Primers

Paper: PMC11137127
